Paper: PMC10661561
Gene lists read by software from the paper's tables and supplementary files (Rummagene). Names were converted to human gene symbols, whatever the organism studied; row order is not kept.

Column: 41598_2023_47718_MOESM4_ESM.xlsx-Sheet1-Supplementary_Table_3_Immune-related_genes_used_to_filter_rare_coding_variants
Caption: Among all **2**  Supplementary Table S3
Genes (174): TICAM1, IFI27, IL10, IFRD1, NLRP3, IL3RA, IFIT3, PYCARD, S1PR5, IRF6, TNF, PLCG2, IFNA5, PSMB8, CD40, LYST, IL36RN, IFIT1B, IFNLR1, ACTB, IL18, RNASEH2B, IFNA14, RAB6A, STING1, IFITM1, IFNA8, TNFRSF1A, IFIT5, SH2D1B, IFIT2, IFNA21, PRF1, IFNA16, CRP, IFIH1, IFNL1, IRAK4, IFI27L1, LPIN2, IFI44, IFNA1, IRF5, IFITM5, GZMA, IRF8, IFNA13, CARD8, IFNA7, ISG20, TRNT1, ADAM17, IFNA10, UNC93B1, CTLA4, ELANE, POLA1, CD163, SLPI, IFITM3, SH3BP2, STAT2, IFNB1, PSTPIP2, IFIT1, AP3B1, IFNA17, GSDMD, IRAK2, IRF9, STXBP2, CD84, MYBL1, CD27, FOXP3, SOCS1, TBX21, RIPK1, TGFBR3, AP1S3, IL17A, CASP1, NLRC4, ADA2, IFNL3, RNASEH2C, RNASEH2A, PSTPIP1, CAPS, RNF31, IL22RA2, TLR6, RAB27A, MVK, IFNG, S100A1, IFNA2, TLR7, CARD14, IRF2, TLR3, IFI27L2, IFNA6, IRAK3, TREX1, SLC29A3, STX11, SAMHD1, IFNA4, IRF2BP2, IFITM2, NLRP1, TNFAIP3, IRF2BP1, IFI35, MEFV, IFNL2, IFNGR2, TRAF3, IKBKG, WDR1, IFI44L, CXCL9, IFI6, NOD2, PTPN6, KLRD1, MYD88, IFNGR1, TNFRSF9, IRF3, S100B, IFITM10, PAPPA, OTULIN, IFNAR2, IRF4, UNC13D, NLRP12, IRF2BPL, IRF1, ADAR, ACP5, ITGAX, LY9, IFI16, IFNL4, NLRC3, IFNE, CASP3, XIAP, CGAS, USP18, NLRP2, IFRD2, PMAIP1, IL6, AOX1, IL1RN, IRF7, NFKB1, IL36R, TBK1, PTPN18, STAT1, IFNK, TLR4, COPA, STIM1, IL1A, IFNAR1, GLI3, ISG15, IL1B

Column: 41598_2023_47718_MOESM3_ESM.docx-1-Supplementary_Table_2_Genes_identified_with_the_variant_allele_frequencies_2
Caption: Overall, **1**  Supplementary Tables
Genes (16): IFI44, LYST, STAT2, IFNA10, IFIH1, TLR6, IFNGR2, TLR4, IFNAR2, IFI27L1, IFNA14, IRAK3, TICAM1, TBK1, IFNAR1, IFNA4

Column: 41598_2023_Article_47718.nxml--Gene_s
Caption: of function variants in 9 patients (16.4%), and rare, likely deleterious missense variants in 1**2**  Genetic findings in young patients with severe COVID-19TLR4NM_007199.3IFI44NM_006068NM_021068STAT2IFNAR2TBK1IFNA10NM_001289125.3IFI27L1NM_182919.4LYSTNM_005419.4IFNGR2NM_000081.4TICAM1IFIH1NM_000629.3IFNA14IFNAR1
Genes (13): IFNA14, IFIH1, IFI27L1, TLR4, IFNA10, TICAM1, IFI44, TBK1, STAT2, LYST, IFNAR1, IFNGR2, IFNAR2
